Paper: PMC7435699 (part 2 of 3)
Source: Rummagene, which extracts columns of genes from supplementary tables. Genes are given as human symbols even where the study used another organism, and not in the table's order.

Column: mmc5.xls-Gene_lists-MITF_ChIP
Caption: and this was most pronounced for long genes (>10 kb) (Figures 4B and 4C; **Table S3**)  Table S3. 4sU_4sUpaused_ChIP Data Summary, Related to Figures 4 and 5
Genes (2463): EFCAB6, TMEM135, CATSPERD, TULP2, SYTL3, FAM135A, CCDC73, TAF6L, RBL1, TADA1, OSBPL10, MGST1, PRKCH, E2F3, PITPNM2, BMX, MGAT4C, PITPNC1, HIKESHI, TMEM258, SLC38A2, LRP1B, FUT9, CNIH3, ABLIM2, RAB3GAP2, TEX14, AP4E1, LIPC, GYG2, PUM3, USP32, CAPN9, WBP2, TNFAIP8, CES5A, FMN2, CNTLN, HIVEP1, TOPORS, AGPAT5, CNOT2, EIF3E, MTPN, KLHL31, DEPDC1, MRPS11, FAN1, FBXL17, RO60, MAP4K4, RPH3A, STK3, LHFPL6, PLPPR5, GRM4, SLC25A14, EDC3, SUMF1, CENPP, CUX2, SMURF2, EGLN1, LPCAT2, PGM2L1, EIF2S2, GZF1, WNT5B, CTHRC1, STN1, RGS8, FA2H, GALNT9, MAP2K5, PTGS1, KHDRBS2, RAD9A, FKBP15, CFAP74, ZFP41, NTN1, DNMT1, IL20RA, COP1, GUF1, GYS2, FBXL7, TNRC6A, RASSF3, WFS1, BANK1, TM4SF20, OVOL2, GSK3A, SLC35A5, TMEM143, SLC47A1, GADL1, ZMYND12, CACNA1E, PANK4, SIRAL1, CNN2, PLXNA4, ADAMTS12, DYNC2H1, CEP290, EEIG2, HPS5, GDE1, ZZZ3, ABCC4, NEURL1B, RUNX2, RFTN1, PDSS2, FLVCR2, COMMD9, GSTO2, LRRC72, ADGRE1, NXN, ABCA4, GPR21, DCDC2, NUDT13, ASB3, CELA2A, SETD2, SP110, RPIA, SPMIP2, LTAP1, STX4, WWOX, PHF20, COLEC11, ACACB, NCKAP1, PDE4B, ELP1, KCNH1, GSTA4, MECR, PREX1, TRUB2, RASGRP3, CAB39, ITGA1, CYP20A1, PRKN, KCNJ10, GRIK3, ANKHD1-EIF4EBP3, DRC3, ING3, PERP, ANK3, UBP1, SNAP23, UGT2B7, DGKB, ERMP1, MTRR, CUL5, SVIL, ERI3, ARFGEF3, TIMM21, ASIC5, DCTN4, WBP2NL, ANOS1, LAMC1, NWD1, RBM6, ARHGEF10L, CFAP418, RECQL, EHF, PTPRD, PSG3, ZNF846, CCDC187, JAZF1, VPS72, ARFGEF2, MCM10, ARHGAP32, LDLR, TM9SF2, PDE8B, KIAA0513, BTBD2, IL2RA, CPE, MED13L, ITPKC, EIF4B, CRYBB2, ARPC1B, MCM3AP, RNF144A, NEK7, TRERF1, ST6GALNAC3, RNF146, ETFB, KCNQ5, TDG, BABAM2, ANKRD12, TRAF5, COX7A2, TJP3, RRAGC, TNFRSF21, LTO1, TRMO, UACA, GPR143, DNAJC8, ELF2, CACNG3, VCAN, RGMA, ZNF175, SLA, RAD51B, OTOG, ABCC6, CERS3, LCLAT1, DYNC1I1, LRRC3C, CCNG2, CPT1A, PTDSS2, SLC22A23, WASHC2A, ESD, RAP1GDS1, NR3C1, PPDPFL, AHCYL2, ARNT2, RABL3, PADI3, VWCE, CTNND2, COL4A6, SCEL, IKZF2, LIN28B, TMEM245, UBE2B, SHISA9, FNDC3A, ACAP1, VWA8, LRCH1, ZRSR2, CLASP1, C1orf159, STIM2, SLC25A21, PWP1, CMIP, BIRC5, PXDNL, AP3B1, CFLAR, ARPC5, ACTL8, DENND2C, SOX6, TPST1, ARHGAP17, THADA, MED15, BMP7, LRFN5, HNRNPA3, MORF4L1, RIT2, ALK, WASHC2C, GOLGA4, TMEM164, DIPK2B, UBE2Z, ADCK5, TSC22D1, RGS9, WDR43, PSMA3, TNXB, C6orf58, GDF15, GNRHR, POLR3E, PCED1B, GRID2IP, ADAP2, TNRC18, KL, TRIM33, CHRDL1, FAM53B, ITPR1, KLHL11, ABAT, TTC34, GOT2, CCDC93, R3HCC1L, AGBL4, SLC49A4, WDFY3, MACF1, HCN4, ALOXE3, PALD1, CHN2, RHNO1, ZFYVE26, KATNAL2, DFFA, TMEM59, ZMAT5, RNFT2, FREM2, EGFLAM, PLEKHG5, TRPM4, ZC3H7A, DIMT1, DDX20, PTPRH, SCRIB, POLQ, KCNS3, NINJ2, RYR3, C2orf42, ARHGEF3, MERTK, CCDC18, GUCY2F, RABEP1, TBC1D31, NAV1, PRKCE, EGFR, ENTHD1, NPAS2, GALNT14, PDE4D, SMCR8, CDC27, KCNIP1, AIDA, ACTMAP, SPATA16, ZNF354A, P4HA1, SORBS1, CTDP1, CTC1, CYFIP2, OPHN1, YAF2, SRRM1, FADS2, RPP30, CCDC85A, UTP11, WDR70, SUFU, WDPCP, SLC1A5, ST8SIA1, ANTXR1, GIGYF2, TOM1L2, FBXO15, ATP2C1, GIT2, PPCDC, PKHD1L1, SBF2, NEK10, SAMD13, TCTN2, PTS, ATP8A2, SIN3B, RASGRF2, CRYL1, KDM4C, SLC24A3, GET4, TRHDE, STXBP5, PRKCA, TTC27, MKLN1, FKBP5, KCNN2, CASR, ADSS2, CSRNP3, NEK11, CCDC13, RAB1A, DMGDH, PHEX, NR1H4, ELAVL1, ITPR2, AKAP11, SORL1, SLC6A15, RBFOX1, MCC, EPS8, CCP110, FBLN1, TG, PIK3AP1, MGRN1, HS3ST4, BCL11A, MME, CHM, CLASP2, LYN, TMEM131L, MANBA, TOGARAM1, ANXA6, CHMP4B, INTS14, FAF1, PKNOX2, WTAP, NALCN, CHD1, OBSCN, RMDN2, MAP2K6, MGMT, IL1RAPL2, TTL, DKK2, RBSN, RTEL1, ANKS1A, ZHX2, HOXC5, KCNT2, SRGAP1, NFATC2, TANGO2, ELAVL3, KATNIP, NUP188, MIER1, SGCD, NME7, ADAMTS14, ADGRG6, TYW1, RFWD3, SPSB4, RAPGEF5, LIN52, HECTD4, LRIG2, DGCR8, ANAPC1, RAE1, ALDH1A2, CAPN15, CNTNAP4, SAMD12, MAD1L1, ATG2B, NKD1, HIVEP3, CAPN10, MMD2, PLBD2, ADGRL3, POM121L2, FTO, KCNMA1, KIAA1671, SYN3, PDE10A, MFSD1, ARK2C, ANKHD1, PELI2, ASXL1, TRIM16, GTPBP2, C8orf34, CACNA2D3, VTI1A, CEP68, PITPNM3, FTCD, ZFHX3, ZFYVE9, HPCAL1, CPED1, MTM1, PSME3IP1, GPBP1, ZNF394, SPATA2, RTRAF, MACROD2, LMNB2, EIF2AK2, TTLL5, PHYKPL, DENND6A, TLN2, MIOS, ATP2B3, EDEM2, CRPPA, SPPL3, DPYS, GREB1L, UGP2, AKAIN1, IL36R, FCHSD2, RTN2, PRKCG, MCTP2, FAM110B, NEK6, NID2, CASZ1, RFX2, DYNC1LI1, TTC7A, ZC3H18, EHBP1, ANO5, LPP, SWT1, MTCH1, PEMT, NUDT6, CCDC171, LYPD6, VIPAS39, USP43, CHRNA6, RUNX1, PHF20L1, CDS2, ARAP2, CATSPERE, DACH2, USP9X, TUG1, RPS6KA6, NUP133, TMPRSS3, RIMS1, SYT2, SGSM1, TRPM3, CEP85L, GJA1, IDS, SYT1, ZNF84, THEMIS, DNAH9, SETD5, CFAP52, MRGPRX3, RORA, VWC2L, SLC2A1, SUSD3, UCK2, GPR146, DNAI3, SVOP, DOCK1, GARRE1, SUB1, MAP2K4, MTPAP, INO80D, SH3PXD2A, FAM117A, ERICH1, MBNL1, ASTN2, WDR81, ATXN1, COX7B2, RPN1, IDO2, CASK, CNGB1, SLC13A3, EMILIN2, CAMTA1, CRLF2, ALG14, CDC37L1, NR3C2, SYT7, CRAMP1, SYNE3, LAMA5, SFI1, AGAP1, KCNK3, GNS, TUT7, ST18, INPP5D, FAM174B, STAG1, SLC39A11, CCDC149, ANGEL1, RPS6KC1, HNRNPD, VPS13A, ZNF536, RAP1GAP2, DDX54, TCEANC2, CEP95, WDFY4, DPP10, PDHX, PIK3C3, UBAP2L, CHRNB1, ATP8A1, PDE6D, CREB1, SEMA3E, MPV17L, AHNAK2, DNER, SCN1A, PLXNA2, NRXN3, VTCN1, ZBTB7A, RIMS4, CHIC1, CLNK, TRIM32, PKNOX1, TAF8, MYH1, RANBP1, SLC17A7, SCAMP5, MALT1, KLRC1, IL4R, PCSK2, AP1S3, PPP1R9A, REV3L, ROR2, DOK6, PRKCQ, SPSB1, GLG1, CENPA, KCNAB1, ZNF331, BRMS1L, MET, FRMD4B, TMEM25, INKA2, TXNDC8, FGGY, SSPN, KCNK9, CARD8, CD96, KAZN, SCOC, CD80, COL7A1, ZNF367, LMTK1, KLF9, CACNG7, AUH, CBL, PDILT, GRAMD4, NSUN6, SMARCAL1, MED13, CLPB, CDC42BPB, TMEM120B, TANC1, PRKACA, DLG1, NID1, PGD, RNF212, ZNF512B, ZNF618, B4GALT6, NELL1, POLR1C, TAX1BP1, MAPK14, TNPO2, AFG2A, ACAN, DEPDC1B, GTF2H1, ELF1, RPRD1B, RAP1A, PAK5, TDRD10, UQCC6, NDST4, PTPN14, CHFR, HMCN1, U2SURP, SPATS2, SMIM12, WDR25, GSG1L, FAM3D, MLLT3, OMA1, FUT8, SEM1, FRYL, PIP4K2A, TENM2, OSBPL6, GRK5, SASH1, FCHO1, SYNDIG1, SIPA1L1, RAB3D, XPR1, CFAP99, SGK1, AKAP6, SMIM20, TDRD9, SLIT2, MS4A15, KCNJ16, EXOC4, MYH11, TMIGD1, CNST, TMEM132D, SORBS2, CLIP4, DPF3, KLHL21, ABCC1, FERMT2, MFHAS1, FSIP1, UNC5D, EPN1, PRR16, NREP, WDR26, RABGAP1L, AP4S1, FOXK1, TPM3, CACNB4, SPAG5, CCDC60, TMEM11, NVL, SAMD8, NDUFAF6, PPRC1, RSPRY1, AFF4, RAD50, DCC, AFDN, ADGRV1, STAB2, RADIL, CDH5, NUDCD3, PRKX, APBB2, SHPK, EMB, KLKB1, TZMP1, NTRK3, VEPH1, FRMPD3, TMEM132B, FBXL2, TYW1B, COL4A3, MYLK3, CSGALNACT1, ADAMTSL1, TANC2, HSD17B12, PTPRC, OAS2, PIAS4, TRDN, RPS6KA3, ZNF804A, PHACTR3, RPL36A-HNRNPH2, MTRF1, NECTIN3, SLC1A6, GRID2, CCDC85C, RBX1, MTUS2, RBMX, VARS2, OPLAH, GULP1, MKRN3, ANKH, BFSP2, SNX9, IL32, KCNH8, MAD2L1BP, SH2D3A, GALNT17, PRCC, ZCCHC24, NDUFS7, TPH2, RNF4, TFAP2D, SEMA3A, PTPRG, SRI, CDH1, STX8, TRAF6, POLA2, SNTB1, GNG7, GIGYF1, TTC28, LAMTOR1, DOCK10, PUS7L, AP5Z1, TRAPPC8, SCMH1, CMSS1, PCDH10, STPG1, GMFG, MGAT5, GLI3, INSR, CDH13, FBN3, USP28, CTNNA1, TNR, KCNIP4, RBBP4, SAE1, ARL15, GOLGA8B, RAG2, THSD4, KCNA2, SV2C, DNAH14, ZFAND4, PTPDC1, CGNL1, CCDC92, RNF20, C11orf24, TMEM87A, CCNK, PPP1R16B, KLRG1, ADAR, ANO1, GRIN2B, ST7, PCGF5, UQCRC2, RS1, REXO1, TTC21B, CD2AP, CEP63, RBFOX3, PAK1IP1, ADD2, COQ8A, RNASE4, EPHA6, ACOX1, TICAM1, CTNNA2, SNX31, MCF2L2, PKN1, PDZRN3, RFX1, PRKAB2, KHDC1, HAPSTR1, DAAM1, FSHR, GBA3, CTNNB1, REV1, RAB20, SLCO3A1, PCDH15, HMGA2, CCDC63, DCBLD1, COL8A1, GEM, GLYATL2, OSBPL3, TRAK2, HLA-DPA1, MBOAT7, ACOX3, SRBD1, GRIA4, SEL1L, PPT1, MAST3, DGKI, SLC38A7, VGLL3, HEXA, AZIN1, C19orf44, KYAT1, NMT1, SLC30A4, GLT8D2, SLC8B1, RORB, PELI1, CLEC16A, SMIM7, SERPINA5, RIC1, SATB1, MDGA2, SLC4A4, PARD3, RPS6KA5, GUCY2C, FPR1, SAXO2, VPS35L, TMEM116, DPYD, ABCD2, KIRREL3, HDAC8, FYB1, DLGAP2, MSRA, FUBP3, CERS6, BCL2, ESYT2, PLD3, RNF152, NOS3, FILIP1L, SORCS3, ADA2, SNX25, LYZL2, HSPBAP1, KIF2A, RBMS3, TRAPPC13, HHIP, ATP6V1C1, ZSWIM9, IGF2BP1, VAV3, FHOD3, PRKD1, ADAMTS16, PRMT2, SLC36A1, GRM8, PRDM11, PNPLA6, HLA-DPB1, COG3, TCF7L1, RHOF, LIG1, COL18A1, USH2A, NTRK2, ATP10B, GUCY1A1, SHROOM2, CCDC88C, HUNK, CSDE1, DDX10, CTNS, CDH8, IFNGR2, SUV39H2, PAG1, LYRM2, PIK3C2A, FOXN3, SLC12A6, INVS, KIAA0586, DLAT, NUDCD1, MAGI1, MTF2, SELENOT, SCARA5, GPAT4, TRIM13, RSU1, TMEM182, WDFY1, IQSEC1, BNC2, GBGT1, DTNB, LRRC7, ECHDC1, CAMK2D, IL1RAPL1, NRF1, TNFRSF11A, MYO9A, LRTM1, CASP9, FAM185A, FDXR, DLEC1, SERF2, VAPB, SMIM8, BCL2L15, ATE1, KAT14, SLCO5A1, HOXD10, RAB18, ZWILCH, FNIP1, FBXL19, NDUFA10, EIF4G3, FZD3, DLG2, PTPRN, BICC1, ATP12A, MYO5C, ZFP64, COL8A2, BUB3, EPHA4, NFIA, CLCN6, RP1, FARSB, SMAP1, KCNV2, HOMEZ, NUP93, ASPSCR1, SLC9A9, SDK1, TBCA, IGF2R, BASP1, GNAL, GAA, PIK3R6, WWTR1, PDIK1L, CLTC, PSMB3, FAM135B, HGF, ASB18, ADAM22, RASSF2, HDGF, CNOT4, ARMH4, ORAI1, FHAD1, CCNT2, GUCY1A2, CERCAM, KSR2, SCNN1G, COL19A1, LRTOMT, ELAPOR2, ASCC1, LMCD1, ABLIM3, CENATAC, KLRC2, PHF13, BICRA, WNK1, ADAM7, IL6ST, CCDC69, WWC3, ZNF831, CYP4F22, TNIP3, ALG1, TPRG1, XPO6, PAPPA, PPP1R37, ADGRG1, ZNF600, KCNB1, CCDC91, CDYL2, C11orf58, GCA, MITF, BANP, CHAF1A, SLC60A2, PCGF2, SERPINI1, ZDHHC14, RIPOR3, CRADD, TRIQK, NARS2, MYH14, RGS3, PGS1, ITGB2, FUNDC2, POPDC1, ATP6V1H, CCSER1, PPP1R1A, MACROD1, MORC2, CDH26, ZC3H12C, VPS39, MARK3, CIT, LASP1, FBXL16, CHLSN, WDR46, HECW1, CHST9, CUX1, GPBP1L1, MED14, CACNB1, CCDC30, POLR1E, TRIM41, FRMD4A, GABBR1, SATB2, DCAKD, GNPTG, AMPD3, ZMAT4, GRIK5, CREBBP, NDUFB9, METTL9, SLC35D2, STOX2, SGTA, ATP6V0D1, CCDC3, TCEA2, ANKRD30A, PLIN3, POLR1F, DLGAP1, SEMA5A, PROCR, MICAL2, BROX, WDR62, CA10, APBA3, FBXO2, IKZF3, PCP4, IGSF5, ZCWPW2, CCNL1, ST3GAL2, SBNO2, RRAGB, PALM2AKAP2, SETMAR, C1GALT1, RELCH, MREG, ZFYVE1, ATP6V1G1, RANBP3, KCNH7, IRAK2, LURAP1L, NAA50, ADCK1, WWP2, RBM20, ZSCAN5A, DCLRE1C, CELF5, RNASEH2B, SSBP2, KCNMB2, STC2, ACVR1, KCNAB2, GPN3, DNAH5, FMNL2, AQR, ARID3B, BPTF, TTC23, SCN10A, ANKFN1, MOB3A, KPNB1, KAT2B, NAALADL2, CDKL3, VASP, CDA, POLR2M, BIN3, LDAH, KCNG3, VPS26A, FZD6, GALC, ACAD9, BRIP1, LAMP1, GSTK1, AKT2, SYNE1, BHMT, SHROOM4, RBPJ, WIPF1, CTIF, PPM1N, MED16, TSC2, OSBPL8, TNFAIP3, SMAD5, CSMD3, ADAM12, ANGPT1, HTRA1, NTAN1, RAG1, ADNP2, CREB5, MCOLN1, TMC2, SSUH2, EPS15, TTBK1, HSPB8, CALR3, NPHP3, FRY, HK1, CDK6, TNFSF8, CCDC148, SRGAP3, LRRC8C, NUCB1, ACAP2, COMT, KCNJ6, ARAP3, ANLN, TRPS1, AKAP8, QTRT1, ADIPOR2, MSI2, TMTC3, GNLY, ELFN1, GLIS1, PHF3, CMTM8, AGTRAP, NRP1, MS4A4E, CYTH3, HIVEP2, NLRP8, ATP1A3, ITGA2, NCLN, TOP3A, FOXN4, SPAG17, ITGB1, NDUFA11, C8A, MAST2, POLR1A, FIS1, ITGA9, CRTC2, AUTS2, EIF4E, LCORL, PLCG2, PAK1, EFCC1, TTYH2, GRIK2, NSMCE2, SGMS1, GEMIN8, SNX29, VAMP4, WASHC5, CYLC2, TXN2, FPR2, MARK4, ENOX1, SLC25A26, PTPRN2, PDXDC1, TBL1XR1, GNA11, DCAF8, ATG3, SH3BP4, ERP29, TIA1, GSN, SLC4A2, CHGA, STIM1, PDAP1, NFRKB, STK33, WWC2, CALCB, NSRP1, HOXC4, SNRPA, CDCA4, TOM1, ZNF280D, UBR1, ODR4, SPTBN1, SPRED3, ISX, ENY2, JAML, PRICKLE2, FCGR2A, SLC33A1, ARNT, ATP6V1A, NCOA7, CRACD, HSD17B4, STARD9, PIWIL2, AFG1L, RELB, GLRA2, C5orf22, RTN4, UBE2F, FHIT, BCL2L2, HDAC9, GRIK4, ZNF366, IVNS1ABP, NCR3LG1, SMG6, C12orf42, TRIM7, NCAM1, MYO1B, EEF2KMT, PTPRT, ANKEF1, CDC42EP3, TMEM41B, B4GALNT3, TCF7L2, LRRC9, PROKR1, SLC44A1, ARHGAP12, GABRR2, FBXO32, R3HDM2, USP5, SAMD4A, KIAA1217, SYT3, BARX2, POLR3B, EIF2D, RASSF8, VPS26C, LPO, RPS10-NUDT3, GTF2A1, REEP1, ARL5A, CHRM3, OCA2, INSYN2B, SYNE2, KCNQ1, STXBP6, HPS4, AHSA1, THRAP3, DOP1A, COPS7B, EDEM3, MRPS18C, TNFRSF1A, CPNE5, KANK1, UGGT1, RASSF9, ZNF292, IGSF10, FGF9, DDX23, HMCN2, TEN1, LUC7L2, KANSL1L, PDE8A, PRR12, HJURP, UBAP2, COMMD10, ANG, CCDC7, SCARB1, DOCK2, UPP2, CSMD1, TSNAXIP1, UNC79, SPRED1, ALLC, FRMD3, CD82, DPY30, KALRN, REL, WDR33, THOC3, TSPEAR, SND1, TSHZ2, ASB9, ACSL1, LDLRAD4, ABR, IL12RB1, GTF2I, DERL1, STK10, CUBN, FMR1, AFAP1L2, ANKS1B, NDC1, WHAMM, DCLK1, RPL4, FAM3C, IMMP2L, RNF41, ATXN7L1, ZNF385D, MARF1, C19orf47, HS3ST3A1, MRTFB, PRELID2, PIK3C2G, GINM1, EGFL6, RNASE11, KNL1, CRISPLD2, AGMO, SNX8, SGCZ, VPS35, FOXP1, LOC400499, CFAP97, TFEC, SYT14, RMND1, CCAR1, TTC33, BACE2, PHACTR4, TMC8, BCAS1, PICALM, LATS2, ALDH6A1, ALX1, SENP6, CAPZA1, GABRB1, AXIN1, SMNDC1, MINAR2, GFI1B, ASAP1, MAN1A1, COPA, TUSC3, MTDH, GLA, SLC6A3, RAB5A, PSMD11, BCAR3, ATRNL1, PPFIA2, TLK2, DCBLD2, WASL, SAMD3, SIRPB1, SLC24A4, MN1, ACCS, LYG2, IL17RA, COL5A1, ZFYVE28, CENPI, EPHB2, ALPK2, ISLR2, ST7L, JAKMIP1, RALGAPB, ALPL, SEC63, KLHL2, SMIM17, FRMPD4, TCF3, CDKAL1, PHF12, PEX14, CDH12, SHC4, ITGAV, RFLNA, STARD13, GRM7, CDH18, BTC, EPHX1, UBE2E2, REXO2, ZFAND3, GALNT18, RHEB, FGF12, RNLS, GYS1, ARID5B, PFKFB4, ABCB5, PPP2R5C, MAX, GPC6, ARHGAP15, PDE11A, C9orf85, FER1L6, CCND3, DET1, VCPIP1, SLC27A2, BRSK1, SNTN, ZNF605, OPA3, RPN2, KLHL14, ABCD3, PIAS2, PDE1C, PMFBP1, MPP7, NOL8, WDR87, EYS, FOXM1, MEPE, GAREM1, PRDM1, C10orf90, STIP1, TIMP2, ADGRG2, SERPINE2, FBXO46, MYO16, PTPRE, PMVK, TRRAP, LMTK3, IRS2, PAFAH2, HTR7, CD164, ZBTB20, BRWD1, DHCR7, DEUP1, GSPT1, UTP4, INPP4B, TMED10, ADAMTS2, VPS4A, SMPDL3A, DNMT3A, EFCAB7, SERPINB5, MTHFR, BBS9, KCNH5, EMC2, ITPKB, STK4, PLCL1, SLC38A10, GPR176, TPRA1, INSYN2A, SYNGR1, CLN3, PRAG1, GBA1, FAM193A, PIP5K1A, MICU1, EHD1, TEC, AP2S1, PRDM16, GLIS3, EPB41, FAT3, PPCS, SNAP91, RDH13, ADCY2, KLHL12, SNTB2, GRIN2A, PEDS1-UBE2V1, C6orf132, SLC22A11, TAB2, LONP1, TSC1, TMED5, RAPGEF2, LTA4H, CDC42BPA, GALNT1, WSB2, DCAF13, STRADB, RNF220, SMARCC1, CEP164, SH3BGRL2, SYT12, SEC22A, FBXO10, CNTNAP2, HOXB7, ZCCHC7, PPP1R12B, LTBP1, LACTB2, TBL1X, ANO9, KIF11, LRRC37A3, MCM2, PRRG4, AFF3, PRKCB, DYM, FRAS1, IL12RB2, C6, PCM1, ZBTB35, LDB2, ZNF507, ERC1, ADAM23, ASB4, HOMER2, XYLB, GABPB1, FAM219A, TASOR2, DOCK9, RPL36, KLF5, NAPA, EPC1, BAZ2B, RNPEP, DOP1B, ZNF521, C6orf52, CCDC154, UCKL1, STXBP5L, ERCC6L2, FRMD5, RPP38, MRPS14, PDCD2L, TMEM64, TLE2, RASIP1, CIAO2A, ERC2, GRIA1, TRIM23, USP13, CDH4, TBC1D21, NRG1, CNTNAP5, FOXP2, LSAMP, ABL2, PEAK1, DMRT1, GJB7, MAGI2, SYT17, ANKRD33B, MAP3K5, SYNGR4, FAM234B, SLC12A1, FBXL3, SHISAL1, TMEM150B, ARHGAP6, ZNF827, KANK2, OTOA, SHF, IPO9, TCF12, PANK3, CORIN, MGAM, SLC3A2, ROR1, MED28, NEURL4, CLCN4, C14orf39, MROH5, MNAT1, ACOT7, VAC14, BHMT2, DNAI7, TRAK1, HSP90B1, SOX5, AKAP8L, COLGALT2, PHACTR1, SETBP1, FBXO16, TSHR, USP36, GCOM1, TFR2, ZNF227, COL25A1, TMEM156, SPNS1, POU6F2, ADAMTS9, MCOLN3, ANKRD24, RNF185, RIMOC1, ZDHHC5, ANK1, BCR, MYBL1, SOD2, RRH, EFHB, ITFG2, TAFA1, SCTR, BAIAP2, SHISA6, AOPEP, MYOCD, EXOC6B, ACLY, KDM6A, SOBP, LIPG, PLD1, SLC9A7, C1orf87, RAI14, HSPH1, ITGB3BP, AFF1, DISC1, CACNA1I, ACTN1, AMFR, BTBD9, OGFRL1, PRMT3, NRG3, CLIC4, ITGA7, YIPF7, SLC25A32, SHQ1, ITPK1, CEP128, CWF19L2, NAV2, LARS2, KDM4B, PPP2R2B, NCOR2, SLC6A11, NFIC, PALM, MYO5B, WBP4, CTU1, WIPF2, RASAL2, REDIC1, DSCAM, PEX3, DAAM2, XYLT1, CLU, MAP3K13, TBC1D2, AIG1, SRRD, ANKRD13A, SNX1, ZNF337, GNAQ, LRIG1, CLEC19A, LRRC37B, TMEM17, ZDHHC2, GRAMD1C, DPP9, DGKZ, TPST2, HDAC5, ZNF789, RANGAP1, BMERB1, RNF145, SUPT16H, ELMO1, MTF1, BCAS3, KCNQ2, MYO9B, PIK3CA, ST3GAL3, OSBPL9, SPAG9, ALG1L2, C4orf50, MYRIP, LCMT1, CALCOCO1, SH3RF3, UXS1, PTPRJ, TRABD, RASA2, MYBPC2, SSR3, HELLS, ASPM, BMAL1, SLC25A23, GALNS, VPS51, VKORC1L1, KATNAL1, LRP3, SEC11C, MUC12, OIT3, GRID1, AJAP1, MRPL3, MYO18B, SUN1, DPCD, EPHB6, TERF2, RASA3, TGFBR2, SLC16A14, PACS1, PRR14L, TENM1, TRPC5, MAML3, MASP1, ABI1, LUC7L, AGBL5, SH3GL1, KIF26B, VEZT, RGL1, ATP5IF1, TMEM79, PIGN, COQ4, ZBTB40, ME2, AFAP1, PTBP1, LMTK2, STAT6, MFF, NLGN1, AKAP13, UBE4B, FAM9B, SUPV3L1, TRIM56, KCTD2, MAML2, CPEB1, TCIRG1, TMEM259, EYA4, IGFBP4, VPS13B, NTMT1, PTPRS, LRRTM4, NHSL1, MYO1D, TNC, TPGS1, PTER, BCAT2, EPG5, MBD3L1, NCOR1, SLC24A2, SBNO1, PLA2G4C, GPKOW, PLEKHG7, CFAP47, DSP, DAB1, ACSM6, SLC35F6, FAM13B, FGF14, LYPD1, ZC3H11A, CFAP36, SNX3, RALY, VPS50, MADCAM1, PTPRM, SLC38A9, JCAD, EIF4G1, IFIH1, SEC24B, CNTN1, FMC1-LUC7L2, STARD3NL, SAXO6, GPATCH2L, TRMT2B, PRMT9, AKT3, IFTAP, FAR1, PPEF1, ZNF583, GGTA1, SACM1L, KAT6B, ADCY9, EDDM13, NOS1AP, ACSM4, SECISBP2L, POU2AF1, PLXDC1, SORCS1, RPGR, HACL2, LRRC4C, MAP3K21, DNAH10, YAP1, STAM, SPOCK3, MYO10, CHUK, STPG2, PAX7, INO80, RASGRF1, FBXW11, SIRT1, COL4A4, ARHGEF2, CYB561A3, RAB11A, RELN, WIPF3, PPIH, ILF3, PDS5A, ROS1, ZSCAN22, PRKCZ, VPS33A, GABBR2, NPY1R, EYA2, STRN3, SLC7A2, LRMDA, DCPH1, FAM222A, TMIGD3, UBE3D, NRAS, DDR2, TBC1D5, NYAP2, SLC14A2, ANO4, TRIM25, SDCCAG8, SH3D19, ZNF706, ANO2, SUGCT, FLCN, TMPRSS9, MYSM1, BRPF3, TMCO4, B4GALT2, LARS1, SSBP3, MLIP, MMP8, SMCO4, MDGA1, AHCTF1, ASIC2, BRDT, AVEN, ZNF106, ACP3, NTM, PTCH1, KCNB2, RCAN2, PPP4R4, SREK1, PATJ, HJV, TBC1D8B, SLFN5, DENND4C, LNPK, KHDRBS1, STMND1, IL5, EFL1, PKD1L2, CTPS2, RIN2, MYPN, TMEM132C, ASCC3, TFEB, GPCPD1, ZNF608, ZNF37A, PSMD12, SCAF8, GRIN2D, CCNT1, IPO13, SMARCC2, KCNU1, CDK12, MEGF11, B3GNT5, SMURF1, EPM2A, KCND2, EPB41L4B, MAN2B1, PTCD3, LRP1, CYP7B1, VPS13C, PPARD, HMBOX1, HMG20A, UBE2V1, RDX, CNTN5, MOSMO, DLG4, RUBCN, PKN2, EDA, DSG3, ACTR1A, PIP4K2C, KIF3B, ATXN10, PLA2G6, LIPA, DIP2C, KCNQ3, FAM234A, ZNF395, COMMD7, SQSTM1, SEMA6D, FAM181A, CALD1, CCBE1, RC3H2, WDR75, MEIOC, CEP162, OTUD5, GIN1, FBN2, OTUD7A, UBQLN4, TNRC6B, NLRP5, XKR9, ATP6V1B2, CDC37, NUDT3, INTS9, ESR1, IGF1R, PDGFC, FAM13A, CEP295NL, AGBL1, MCTP1, ASAP2, MATR3, AMBRA1, PACSIN2, RANBP10, TSLIG1, CPLX2, CACNA1A, MCRIP2, SPTLC3, HABP2, MS4A4A, SHANK2, PIPOX, GNB5, MDM2, TPD52L1, AMDHD2, AADAT, PRR5L, ATP2B1, GPAM, WLS, MYNN, CRHR1, NOL10, UBR4, FBXO6, DNAJC16, CEP112, RXRA, RGS6, TBC1D1, PNKD, BTBD7, TMC6, PGBD5, TTLL11, LRP8, PHF8, SPPL2B, ZNF839, CT55, CFAP144, PEX5L, GLS, MEMO1, SHC1, SLC27A1, CARM1, MALRD1, THAP8, CLMN, GPR157, PALB2, TFG, ERCC1, NDE1, TRAF3, ATAD2, ALDH5A1, DPYSL4, MEGF9, PPP6R3, KIF17, EEF2K, LAMA1, SYTL5, STMN3, DCDC1, NCSTN, NKAIN1, ARHGEF12, SDK2, CELF2, DROSHA, RAPH1, HKDC1, ABLIM1, HCFC2, SLIT3, TMC1, USP30, PLEKHG2, XPO5, WDR7, SGK3, GATM, SH3KBP1, KIF20B, RPS6KA2, GRM5, STX3, DOK7, ZNF266, ADGRL2, BCAS4, LARP4, NBEA, NRDE2, CYRIA, OGDHL, MAPK1, TENM4, CSMD2, CDYL, PRKD3, BTRC, MCPH1, LRBA, ABTB3, IGF2BP2, PGM2, RTTN, TXLNG, GCNT4, CHCT1, CUL4B, BCO1, MTSS1, CPNE4, NCAM2, HELQ, PLEKHM2, ROBO2, LMO3, ADRA1A, GSG1, SEMA4C, GOLGB1, SHB, CFAP61, SIL1, DIP2B, MYT1L, PLB1, DPP6, ABCC2, LTN1, DHX30, SPTBN2, PSMG4, PRRG1, EXT1, TXK, CCDC102B, SMARCB1, ADCY8, SGO1, ACBD7, HS2ST1, MMP26, BDKRB1, ULK4, OPCML, RERE, ZNF322, TPP2, MDH1, UBE2Q1, PSMD1, CLYBL, DAB2IP, PRPF31, GPC5, TULP3, MGAM2, RPTOR, SMG5, RBM47, DNAH8, ITIH5, TRIM9, DMD, CAMKK2, GET3, KLF16, GAS7, RYR1, SIPA1L3, TIAM1, FANCC, POLA1, VPS8, GRIP1, HELZ, KLHL28, MID1, EMC7
